Source: Rummagene, which extracts columns of genes from supplementary tables. Genes are given as human symbols even where the study used another organism, and not in the table's order.

Genes (406): ABTB1, ABTB2, AEBP2, AHR, ALX1, ALX3, ALX4, ARNT, ASCL2, ATF3, ATF4, ATF7, ATOH8, BACH1, BARX1, BARX2, BATF, BATF2, BATF3, BAZ2A, BBX, BCL6, BCL6B, BMAL1, BNC1, BTBD3, BTBD7, CEBPA, CEBPB, CEBPE, CERS3, CERS5, CIC, CREB3, CREB5, CSDC2, CTCF, CUX1, CXXC1, DDIT3, DHDDS, DLL1, DLX1, DLX2, DLX3, DLX4, DLX5, DMBT1, DMTF1, DR1, E2F1, E2F2, E2F3, E2F7, E2F8, EBF1, EGR1, EGR2, EGR3, EHF, ELF1, ELF5, ELK4, EMX2, ENC1, EOMES, ESR1, ESR2, ESRRG, ETS1, ETV1, ETV3, ETV3L, ETV4, ETV5, ETV6, FKTN, FLI1, FOS, FOSB, FOSL1, FOSL2, FOXA2, FOXA3, FOXC1, FOXC2, FOXD1, FOXD2, FOXE1, FOXF1, FOXH1, FOXI3, FOXJ2, FOXK2, FOXL1, FOXM1, FOXN1, FOXN2, FOXO1, FOXO3, FOXO4, FOXO6, FOXP4, FOXQ1, FOXS1, GABPA, GAN, GATA2, GATA3, GATA6, GBX2, GFI1, GFI1B, GLI1, GLI2, GLI3, GLI4, GLIS2, GLIS3, GLMP, GMCL1, GMEB2, GRHL1, GRHL2, GRHL3, GSC, HAND2, HDAC6, HES1, HES2, HES3, HES4, HES6, HESX1, HEY1, HEY2, HEYL, HIC1, HIC2, HIVEP1, HLX, HMGB1, HMGB2, HMGB3, HMGXB3, HMX1, HOMEZ, HSF1, HSF4, ICE2, ID1, ID2, ID3, ID4, IKZF1, IKZF2, IKZF3, IKZF4, IRF2, IRF3, IRF4, IRF5, IRF6, IRF7, IRF8, IRX1, IRX2, IRX3, IRX4, IRX5, IRX6, ISL2, JDP2, JUN, JUNB, KCTD9, KLF10, KLF11, KLF13, KLF15, KLF2, KLF4, KLF5, KLF6, KLF7, KLF9, KLHL4, KLHL6, KLHL7, KLHL8, LBX2, LCORL, LEF1, LHX2, LHX6, LHX8, LMX1A, LMX1B, MAF, MAFB, MAFF, MAFG, MAFK, MAZ, MBD4, MECP2, MEF2A, MEF2C, MEF2D, MEIS1, MEIS3, MEOX1, MESP1, MESP2, MIER3, MITF, MSX1, MSX2, MTA1, MXD3, MXD4, MXI1, MYB, MYC, MYCL, MYCN, MYF6, MYNN, MYSM1, NACC2, NCOR2, NFAT5, NFE2, NFIA, NFIB, NFIC, NFIL3, NFIX, NFKB2, NFYA, NFYC, NPAS2, NR0B2, NR1D1, NR1H3, NR3C2, NR4A1, NR4A2, NR4A3, NR6A1, NSD2, OSR2, OTX1, OVOL1, OVOL2, PATZ1, PAWR, PAX1, PAX3, PAX8, PBRM1, PBX1, PIAS1, PIAS2, PITX1, PITX3, PPARA, PPARG, PRDM1, PRDM2, PRDM5, PRDM8, PRRX1, PRRX2, RARB, RBM42, RBPJL, RCOR1, RCOR2, RERE, REST, RFX2, RFX5, RFX7, RNF31, RORB, RORC, RREB1, RUNX1, RUNX2, RUNX3, RXRA, RXRG, SALL1, SALL2, SATB1, SATB2, SCRT2, SHOX2, SIX1, SIX2, SIX4, SMAD1, SMAD2, SMAD3, SMAD6, SMAD7, SMAD9, SNAI1, SNX17, SOX10, SOX12, SOX15, SOX2, SOX21, SOX4, SOX5, SOX6, SOX7, SOX8, SOX9, SP1, SP100, SP3, SP5, SP6, SP7, SP9, SPI1, SPIC, SPIDR, SPOPL, SSRP1, ST18, STAT1, STAT3, STAT4, STAT6, TBX1, TBX10, TBX15, TBX18, TBX2, TBX21, TBX3, TCF12, TCF15, TCF4, TCF7, TCFL5, TEAD1, TEAD3, TEAD4, TEF, TFAM, TFAP2E, TFAP4, TFDP2, TFEB, TFEC, TGIF2, THAP4, THAP7, TLX1, TOX4, TP73, TRMT1, TRPS1, TSC22D3, TSHZ3, TUB, TULP2, TULP3, USF2, VAX2, VDR, WDHD1, WDR62, ZBED4, ZBTB1, ZBTB4, ZBTB5, ZBTB9, ZEB1, ZEB2, ZFAT, ZFHX2, ZFHX3, ZFHX4, ZFP57, ZFP62, ZFPM1, ZHX3, ZIC2, ZKSCAN2, ZMIZ1, ZNF25, ZNF34, ZNF536, ZNF653, ZNF77, ZNF8, ZNF84, ZXDB, ZXDC, ZZZ3
Column: 12864_2024_10522_MOESM2_ESM.xlsx-Table_S15-Unnamed_2

Paper: PMC11186158
